Paper: PMC7337378
Source: Rummagene, which extracts columns of genes from supplementary tables. Genes are given as human symbols even where the study used another organism, and not in the table's order.

Column: media-2.xlsx-ST1-Unnamed_2
Caption: using the Olink© proximity extension assay in a subset of 485 Fenland study individuals (**Supplemental Tab. S1**)
Genes (336): AAR2, AASS, AATF, ABCC1, ACAD9, ACADM, ACSL3, ACTB, ACTG1, ADAM9, ADAMTS1, AGPS, AKAP8, AKAP8L, AKAP9, ALG11, ALG5, ALG8, ANO6, AP2A2, AP2M1, AP3B1, ARF6, ARL6IP6, ATE1, ATP13A3, ATP1B1, ATP5MG, ATP6AP1, ATP6V1A, BAG5, BCKDK, BCS1L, BRD2, BRD4, BZW2, C1orf50, CCDC86, CDK5RAP2, CENPF, CEP112, CEP135, CEP250, CEP350, CEP43, CEP68, CHMP2A, CHPF, CHPF2, CISD3, CIT, CLCC1, CLIP4, CNTRL, COL6A1, COLGALT1, COMT, COQ8B, CRTC3, CSDE1, CSNK2A2, CSNK2B, CUL2, CWC27, CYB5B, CYB5R3, DCAF7, DCAKD, DCTPP1, DDX10, DDX21, DNAJC11, DNAJC19, DNMT1, DPH5, DPY19L1, ECSIT, EDEM3, EIF4E2, EIF4H, ELOB, ELOC, EMC1, ERC1, ERGIC1, ERLEC1, ERMP1, ERO1B, ERP44, ETFA, EXOSC2, EXOSC3, EXOSC5, EXOSC8, F2RL1, FAM162A, FAM8A1, FAR2, FASTKD5, FBLN5, FBN1, FBN2, FBXL12, FKBP10, FKBP15, FKBP7, FOXRED2, FYCO1, G3BP1, G3BP2, GCC1, GCC2, GDF15, GFER, GGCX, GGH, GHITM, GIGYF2, GLA, GNB1, GNG5, GOLGA2, GOLGA3, GOLGA7, GOLGB1, GORASP1, GPAA1, GPX1, GRIPAP1, GRPEL1, GTF2F2, HDAC2, HEATR3, HECTD1, HMOX1, HOOK1, HS2ST1, HS6ST2, HSBP1, HYOU1, IDE, IL17RA, IMPDH2, INHBE, INTS4, ITGB1, JAKMIP1, LARP1, LARP4B, LARP7, LMAN2, LOX, LRG1, MAP7D1, MARK1, MARK2, MARK3, MAT2B, MDN1, MEPCE, MFGE8, MIB1, MIPOL1, MOGS, MOV10, MPHOSPH10, MRPS2, MRPS25, MRPS27, MRPS5, MTARC1, MTCH1, MYCBP2, NARS2, NAT14, NDFIP2, NDUFAF1, NDUFAF2, NDUFB9, NEK9, NEU1, NGDN, NGLY1, NHERF1, NIN, NINL, NLRX1, NOL10, NPC2, NPTX1, NSD2, NUP210, NUP214, NUP54, NUP58, NUP62, NUP88, NUP98, NUTF2, OS9, PABPC1, PABPC4, PCNT, PCSK6, PDE4DIP, PDZD11, PIGO, PIGS, PITRM1, PKP2, PLAT, PLD3, PLEKHA5, PLEKHF2, PLOD2, PMPCA, PMPCB, POFUT1, POGLUT2, POGLUT3, POLA1, POLA2, POR, PPIL3, PPT1, PRIM1, PRIM2, PRKACA, PRKAR2A, PRKAR2B, PRRC2B, PSMD8, PTBP2, PTGES2, PUSL1, PVR, QSOX2, RAB10, RAB14, RAB18, RAB1A, RAB2A, RAB5C, RAB7A, RAB8A, RAE1, RALA, RAP1GDS1, RBM28, RBM41, RBX1, RDX, REEP5, REEP6, RETREG3, RHOA, RIPK1, RNF41, RPL36, RRP9, RTN4, SAAL1, SBNO1, SCAP, SCARB1, SCCPDH, SDF2, SELENOS, SEPSECS, SIGMAR1, SIL1, SIRT5, SLC25A21, SLC27A2, SLC30A6, SLC30A7, SLC30A9, SLC44A2, SLU7, SMOC1, SNIP1, SPART, SRP19, SRP54, SRP72, STC2, STOM, STOML2, SUN2, TAPT1, TARS2, TBCA, TBK1, TBKBP1, TCF12, THTPA, TIMM10, TIMM10B, TIMM29, TIMM8B, TIMM9, TLE1, TLE3, TLE5, TM2D3, TMED5, TMEM39B, TMEM97, TMPRSS2, TOMM70, TOR1A, TOR1AIP1, TRIM59, TRMT1, TSLIG3A, TUBGCP2, TUBGCP3, TYSND1, UBAP2, UBAP2L, UBXN8, UGGT2, UPF1, USP13, USP54, VPS11, VPS39, WASHC4, WFS1, YIF1A, ZC3H18, ZC3H7A, ZDHHC5, ZNF318, ZNF503, ZYG11B

Column: media-2.xlsx-ST1-Unnamed_3
Caption: using the Olink© proximity extension assay in a subset of 485 Fenland study individuals (**Supplemental Tab. S1**)
Genes (400): AAR2, AASS, AATF, ABCC1, ACAD9, ACADM, ACE2, ACSL3, ACTB, ACTG1, ADAM9, ADAMTS1, AGPS, AKAP8, AKAP8L, AKAP9, ALB, ALG11, ALG5, ALG8, ANO6, AP2A2, AP2M1, AP3B1, APOA1, ARF6, ARL6IP6, ATE1, ATP13A3, ATP1B1, ATP5MG, ATP6AP1, ATP6V1A, BAG5, BCKDK, BCS1L, BRD2, BRD4, BZW2, C1R, C1RL, C1S, C1orf50, C2, C8G, CCDC86, CD14, CDK5RAP2, CENPF, CEP112, CEP135, CEP250, CEP350, CEP43, CEP68, CFB, CFH, CHMP2A, CHPF, CHPF2, CISD3, CIT, CLCC1, CLIP4, CNTRL, COL6A1, COLGALT1, COMT, COQ8B, CPN1, CRP, CRTC3, CSDE1, CSNK2A2, CSNK2B, CUL2, CWC27, CYB5B, CYB5R3, DCAF7, DCAKD, DCTPP1, DDX10, DDX21, DNAJC11, DNAJC19, DNMT1, DPH5, DPY19L1, ECSIT, EDEM3, EIF4E2, EIF4H, ELOB, ELOC, EMC1, ERC1, ERGIC1, ERLEC1, ERMP1, ERO1B, ERP44, ETFA, EXOSC2, EXOSC3, EXOSC5, EXOSC8, F10, F11, F2, F2RL1, F5, F7, F8, F9, FAM162A, FAM8A1, FAR2, FASTKD5, FBLN5, FBN1, FBN2, FBXL12, FGB, FKBP10, FKBP15, FKBP7, FOXRED2, FTL, FYCO1, G3BP1, G3BP2, GCC1, GCC2, GDF15, GFER, GGCX, GGH, GHITM, GIGYF2, GLA, GNB1, GNG5, GOLGA2, GOLGA3, GOLGA7, GOLGB1, GORASP1, GPAA1, GPX1, GRIPAP1, GRPEL1, GSN, GTF2F2, HDAC2, HEATR3, HECTD1, HMOX1, HOOK1, HP, HS2ST1, HS6ST2, HSBP1, HYOU1, IDE, IL17RA, IL1A, IL1B, IL1R1, IL1R2, IL1RAP, IL1RN, IL2, IL2RA, IL2RB, IL33R, IL36R, IL38, IL6, IL6R, IL6ST, IL7, IL7R, IMPDH2, INHBE, INTS4, ITGB1, ITIH3, ITIH4, JAKMIP1, LARP1, LARP4B, LARP7, LBP, LGALS3BP, LMAN2, LOX, LRG1, MAP7D1, MARK1, MARK2, MARK3, MAT2B, MDN1, MEPCE, MFGE8, MIB1, MIPOL1, MOGS, MOV10, MPHOSPH10, MRPS2, MRPS25, MRPS27, MRPS5, MTARC1, MTCH1, MYCBP2, NARS2, NAT14, NDFIP2, NDUFAF1, NDUFAF2, NDUFB9, NEK9, NEU1, NGDN, NGLY1, NHERF1, NIN, NINL, NLRX1, NOL10, NPC2, NPTX1, NSD2, NUP210, NUP214, NUP54, NUP58, NUP62, NUP88, NUP98, NUTF2, OS9, PABPC1, PABPC4, PCNT, PCSK6, PDE4DIP, PDZD11, PIGO, PIGS, PITRM1, PKP2, PLAT, PLD3, PLEKHA5, PLEKHF2, PLG, PLOD2, PMPCA, PMPCB, POFUT1, POGLUT2, POGLUT3, POLA1, POLA2, POR, PPIL3, PPT1, PRIM1, PRIM2, PRKACA, PRKAR2A, PRKAR2B, PROC, PROS1, PRRC2B, PSMD8, PTBP2, PTGES2, PUSL1, PVR, QSOX2, RAB10, RAB14, RAB18, RAB1A, RAB2A, RAB5C, RAB7A, RAB8A, RAE1, RALA, RAP1GDS1, RBM28, RBM41, RBX1, RDX, REEP5, REEP6, RETREG3, RHOA, RIPK1, RNF41, RPL36, RRP9, RTN4, SAA1, SAA2, SAAL1, SBNO1, SCAP, SCARA5, SCARB1, SCCPDH, SDF2, SELENOS, SEPSECS, SERPINA10, SERPINC1, SERPINE1, SIGMAR1, SIL1, SIRT5, SLC25A21, SLC27A2, SLC30A6, SLC30A7, SLC30A9, SLC44A2, SLU7, SMOC1, SNIP1, SPART, SRP19, SRP54, SRP72, STC2, STOM, STOML2, SUN2, SVEP1, TAPT1, TARS2, TBCA, TBK1, TBKBP1, TCF12, TF, THTPA, TIMM10, TIMM10B, TIMM29, TIMM8B, TIMM9, TLE1, TLE3, TLE5, TM2D3, TMED5, TMEM39B, TMEM97, TMPRSS2, TNNI2, TNNI3, TNNT2, TNNT3, TOMM70, TOR1A, TOR1AIP1, TRIM59, TRMT1, TSLIG3A, TUBGCP2, TUBGCP3, TYSND1, UBAP2, UBAP2L, UBXN8, UGGT2, UPF1, USP13, USP54, VPS11, VPS39, VWA1, VWA2, VWC2L, VWF, WASHC4, WFS1, YIF1A, ZC3H18, ZC3H7A, ZDHHC5, ZNF318, ZNF503, ZYG11B

Column: media-2.xlsx-ST2-Unnamed_15
Caption: using the Olink© proximity extension assay in a subset of 485 Fenland study individuals (**Supplemental Tab. S1**)
Genes (91): ACADM, AP2A2, APOA1, C1R, C1RL, C1S, C2, C8G, CD14, CFB, CFH, COL6A1, COLGALT1, COMT, CRP, DCTPP1, EIF4E2, ERLEC1, ERO1B, ETFA, F10, F11, F2, F5, F7, F8, F9, FAM162A, FBLN5, FGB, FKBP7, GDF15, GGH, GLA, GPX1, GRPEL1, GSN, HMOX1, HP, IDE, IL17RA, IL1R1, IL1R2, IL1RAP, IL1RN, IL2RA, IL2RB, IL33R, IL36R, IL6R, IL6ST, IL7R, ITIH3, ITIH4, LBP, LGALS3BP, LMAN2, MARK3, MFGE8, NPTX1, PKP2, PLAT, PLD3, PLG, PLOD2, POFUT1, POGLUT3, POR, PPT1, PROC, PROS1, PTGES2, QSOX2, RAB1A, RAB2A, RAP1GDS1, SAA1, SAA2, SCARA5, SDF2, SEPSECS, SERPINA10, SERPINC1, SERPINE1, SMOC1, SVEP1, TF, TLE5, VWA1, VWA2, VWF

Column: media-2.xlsx-ST3-Unnamed_21
Caption: using the Olink© proximity extension assay in a subset of 485 Fenland study individuals (**Supplemental Tab. S1**)
Genes (163): ABCB11, AKNA, ALB, ANKMY1, ANO5, APOE, APOH, ARHGEF11, BCHE, BIRC6, BSN, BTN3A2, BUD13, C1R, C1S, C3, C6orf136, C8A, C8G, CABLES1, CATSPERH, CCHCR1, CD163, CDC25A, CDSN, CELSR2, CEP295, CFB, CFD, CFH, CFHR1, CFHR4, CLDN7, COL6A1, COMT, CORO7-PAM16, CPB2, CTSB, CTSD, CUL4A, CYP20A1, CYP21A2, DHFR2, DOC2A, ELF1, EPB41L5, ERO1B, ETFA, EXOSC5, EXOSC7, F7, F8, F9, FAM162A, FAT2, FCGR2A, FETUB, FUT8, GABRG1, GALNT4, GCKR, GDF15, GNL3, GPLD1, GPX1, GRID2IP, HFE, HGFAC, HLA-A, HLA-DQA1, HLA-DRB1, HLA-DRB5, HNF1A, IL17RA, IL2RB, IL33R, IL38, IL6R, IL6ST, IL7R, IQCC, ITGB5, ITIH2, ITIH3, JMJD1C, KANSL1, KLKB1, KNG1, L3MBTL3, LBP, LEPR, LILRB5, MAN2A1, MFGE8, MLXIPL, MRC1, MS4A6A, MUC17, MUC4, MYO5B, NBPF3, NPEPPS, NSD1, NUP133, OR4F5, OSBPL9, PEAR1, PHETA1, PIGC, PIWIL4, PLAT, PLG, PLOD1, PMFBP1, PNPLA3, POFUT1, PON1, POR, PROCR, PROS1, QSOX1, QSOX2, RAB3IL1, REM1, RIC8A, RP1L1, RSPH4A, SBF2, SEPSECS, SERPINA1, SERPINA10, SERPINC1, SERPINE1, SERPING1, SIGLEC1, SIK3, SKI, SKIC2, SLC22A4, SLC23A3, SLC27A4, SLC39A8, STAB2, STKLD1, STXBP5, SUPT16H, SYNE1, SYNE2, TACSTD2, TECPR2, THADA, TIRAP, TM6SF2, TMPRSS6, TNIP1, TSPYL1, TTC6, TTN, UTP14A, VTN, VWA2, VWF, ZDHHC2

Column: media-2.xlsx-ST4-Unnamed_23
Caption: using the Olink© proximity extension assay in a subset of 485 Fenland study individuals (**Supplemental Tab. S1**)
Genes (46): ABCA6, ACADM, ADAM15, ADAMTS13, AKNA, APOE, C1R, C1RL, C1S, C8A, C8G, CFH, CFHR4, COL6A1, CPN2, DNAH12, EPHA3, F2, F5, GDF15, GGH, GLA, GPLD1, GSN, HPR, IL17RA, IL33R, ITIH3, ITIH4, KNG1, LBP, MALRD1, MFGE8, MRS2, PKP2, PLG, PMFBP1, PPT1, QSOX2, SELP, SERPINA10, SIGLEC1, SURF6, SVEP1, TECPR2, TIRAP

Column: media-2.xlsx-ST6-Unnamed_2
Caption: using the Olink© proximity extension assay in a subset of 485 Fenland study individuals (**Supplemental Tab. S1**)
Genes (8): CD14, CFB, F11, F2, IL33R, POGLUT3, PROS1, SMOC1
